Gene lists read by software from the paper's tables and supplementary files (Rummagene). Names were converted to human gene symbols, whatever the organism studied; row order is not kept.

Genes (16): TNFRSF10B, FCER2, FGF5, IGFBP4, EDA2R, CD74, CXCL13, RELT, NEFL, COL18A1, COL4A1, CCN5, TNFRSF4, CHRDL1, LAMA4, JAM2
Column: mmc1.docx-0-Unnamed_0; mmc1.docx-1-Unnamed_0; mmc1.docx-3-Protein; mmc1.docx-4-; mmc1.docx-5-Protein; and 2 more

Genes (16): COL4A1, COL6A3, TNFRSF10B, RELT, TNFRSF4, CD74, JAM2, CHRDL1, EDA2R, CXCL13, NEFL, TNFRSF8, PDCD1, FGF5, IGFBP4, FCER2
Column: mmc1.docx-2-Unnamed_0

Genes (15): EDA2R, TNFRSF10B, CCN5, IGFBP4, NEFL, JAM2, CD74, FGF5, COL18A1, LAMA4, RELT, CXCL13, COL4A1, CHRDL1, FCER2
Column: mmc1.docx-7-Protein

Paper: PMC13750878
